Paper: PMC11195053
Gene lists read by software from the paper's tables and supplementary files (Rummagene). Names were converted to human gene symbols, whatever the organism studied; row order is not kept.

Column: media-1.xlsx-Supplementary_Table_1-Supplementary_Table_1_-_1_534_Proteins_identified_by_feature_selection_using_the_weight_of_evidence_and_information_value_measure_0_3
Genes (1534): CD3E, FAM89B, AOC1, SEZ6L2, FASLG, DCUN1D3, HPGD, PHOSPHO2, LMO3, TCEA3, CD82, ARHGDIA, CDKN3, TRAPPC6B, PGPEP1, ELANE, PTN, PHYHIPL, GCNT1, TRIM5, CAVIN1, CCPG1, ENO3, GRAP, HMGN1, NCOA7, TLR2, AKR1C4, CLIC3, KIRREL1, PDCD5, ARHGAP5, MAP1LC3B2, TOX3, NDC80, ASCC2, SULT1B1, KIR2DS4, RABIF, NRBP1, INSL3, CT45A1, GPI, AGR2, PPID, EPOR, EMG1, COMMD10, ART4, HSPA6, PFDN5, KIF23, PEBP1, PFKM, SGTA, HSPH1, MRPL38, PSMB10, SPR, EXOSC3, RND1, PCBD2, DSC2, MFN1, FETUB, BCDIN3D, ACHE, DNAJB6, NAP1L2, PDZK1, RAD51C, BMP7, QPCT, KPNA6, LRFN4, NT5E, CRP, TFF3, MZB1, MVK, CLEC12A, ARPP19, UQCRB, DLAT, LIN7B, TREML1, NSUN6, WNT5A, DNAJA4, KIRREL3, NUDCD3, HAX1, OAS1, TP53I11, ARL2, IRF3, ARHGEF2, BUD31, ICAM1, INIP, IFNAR1, PDAP1, RP9, PGLS, ALDH1B1, UBQLN2, SMPDL3A, CASK, YWHAB, DPYSL3, GP1BB, ADGRG1, ANXA13, ARL4D, USP2, FAM24B, DSC3, CDKN2D, SETD3, ME2, HLF, TRAPPC3, GSTA3, TOM1L2, SELENOS, FUNDC1, CCL7, ACBD4, SPIN1, CD177, SPATA31D4, LGALS8, TSEN34, RPAIN, H2BC12, PHEX, MNX1, MAP2K4, DEFB1, GXYLT1, CDKN2C, CLEC4G, MZT2A, B2M, IFNL1, BPNT1, PPP1CC, ST8SIA6, STX17, PPBP, DHRS11, GZMK, LCN2, SULT6B1, ZG16B, LIFR, GPN1, GPX5, ST6GAL2, RBM18, PLEKHF2, NAA80, PDZD7, PEA15, IL17D, TNFSF11, SPINK13, NDE1, POTEM, XPO5, IFNL3, OPALIN, TIPRL, DOCK9, HDGF, PICK1, CBLIF, DPYS, VASN, H2BC26, ATP6V1F, CHCHD7, PEX14, LDLRAD4, TCEAL2, RAB11A, CALCR, IDI1, STARD7, GLUL, CXorf38, C18orf32, OSBPL1A, MYZAP, THPO, CAPSL, ALDH2, CD36, OSBPL9, NUDT3, SPC25, THRA, PPFIA1, PGM5, SDF2, APOB, FNDC4, PGAM1, SLAMF7, UGP2, GMPS, FSCN1, BRD1, SNF8, ZNF41, LIMK1, BNIP3L, UBTD2, APOBEC3G, ATE1, RUNX3, MAZ, LCAT, DUSP28, LRRC75A, UMODL1, PID1, ZNF18, MTHFD1, FBLN1, DEFB121, IFNA14, SOSTDC1, SLTM, CLEC11A, SAXO6, HIBCH, PDLIM5, PDE1B, SRI, PGLYRP4, PRLH, CABP7, BCAT2, FGFR3, AGRN, RECQL, ELK4, BACC1, CKMT1B, PRPS1, CHST9, POMK, UBE2D3, PGP, VPS9D1, SAP30, COASY, GRID2, SLC6A16, PIK3R1, TPP1, TPSG1, TADA2A, SERF2, CD2, ANKRD54, IGFL3, CPLX3, TNFRSF17, ATP5IF1, CHIT1, NARS2, GDPD1, BAG1, AP1S2, PDCD6, SH2D3C, SHISAL1, SEC14L4, HRG, DOK2, DHX9, RPS6KA1, RHOB, FBP1, GID8, TEX29, DCXR, MVD, CCL26, DBNDD1, FCER2, RBBP9, AMT, ELAVL2, CHN1, PMVK, ACAD8, C1orf56, USB1, COMT, OSTN, FOXRED1, TNFRSF1A, CD5L, GFRAL, SELENOW, SUMO4, RAB31, NACA, LGSN, SORD, POFUT1, FKBP1A, EDDM3A, NGDN, PHF3, ADGRF1, TAT, IL31RA, UBA2, GCH1, TMEM221, AHSA1, SERPINB9, EDAR, SORCS3, CKM, EDIL3, METTL1, KPNA5, LST1, ARL8A, HMBS, SEMA6B, EPHA6, PRSS2, BPIFB1, HSPA9, TTC17, EIF5A2, IL1RAPL2, ZNF263, VSIG4, CD5, BUB1, PLEKHM2, AUH, FAM3D, SMAD5, TNFSF18, FN3K, B3GAT3, CAPN3, ECH1, CYP2C19, RSRP1, RAB24, VHL, SMARCC1, ING4, ORC6, ELAC1, WFDC3, EPHA4, STK10, LIN7C, ZNF415, IL2RB, ASL, BPIFA2, PSMD11, C4B_2, MBD4, RASSF2, C1QTNF4, TAGLN2, HNRNPD, HAGH, BUB1B-PAK6, ANKRD2, SMIM24, MYBPC1, WWC1, PSMA7, METTL26, NEK7, SPCS1, YAP1, TMEM132C, EXOG, CREG1, ADCYAP1, ADPRH, SFN, OTOR, BCL2, CLIC4, PFDN2, YBX1, SRGN, EVA1B, CXCL9, SLIT2, CDC42BPB, SPON2, ELMO2, GFUS, RALYL, MED28, POLR2I, DMKN, DTYMK, TDP1, PGA4, FAM3B, FAM241A, ATP1B2, GSTM3, DSCAM, LHCGR, ERMAP, CDH4, GRPEL1, SPINK8, EPHA2, CTSF, TPRKB, SET, NRXN3, HYKK, NDP, SMC3, HES5, CASP3, RAB14, CRLF1, TMEM70, RAD23A, DNPEP, HOPX, FAM174A, EFHD2, L3HYPDH, PADI2, WFDC1, SIGLEC14, PPP1R1A, TAB1, TNFRSF1B, MLEC, NR4A1, DNAJC4, COLEC12, FABP6, DLG2, ATIC, MMP14, SRPK2, VPS29, ELAPOR1, NPEPL1, PRDX1, LGALS9, MDK, MIMS1, MAD2L1, SLC26A7, NT5M, HSD17B1, NDRG3, AGAP2, DEFB128, MAD1L1, TIFA, EFS, STAMBP, COPS8, RRM1, IMMP2L, PECAM1, ANOS1, ACOT12, ST8SIA1, PHYHIP, ARRB1, ANXA11, NRBF2, ULBP1, CDK16, POLR2J, RPP25, TCAP, BAD, PSG3, CA2, HID1, ATP5PF, SERPINA1, LOC100533997, PIM1, PIAS3, OTUD7B, PADI4, UNC5B, ANP32A, EDF1, SYT13, ZNF483, CCL2, TIMM13, FGF1, NUBP1, CARD9, JAK2, BLOC1S6, CCDC9, TNFRSF6B, ISG15, ACBD6, PTPMT1, GTF2I, NSMCE2, FCRL1, MMP12, HDAC2, MPO, PLBD1, CHEK2, DYTN, MMP13, ADGRE5, SKP1, BECN1, FZD8, GEM, TRIML1, MRPS14, PRXL2A, CD84, SNRPF, MYL3, DMBT1, CNTN5, PSMB3, H2AC1, NECAB3, FUCA1, VSIG8, HPRT1, PPM1A, CPLX2, SMAP1, FTMT, ACAT1, TJP1, ADAM10, SDF2L1, PGD, CT55, CPQ, OLFM3, IL20RA, SLC25A18, RAET1L, IL7R, TF, TIMM21, NPTX1, MYOC, PRDX3, SPON1, LRP2BP, ELK3, S100Z, MADCAM1, DKK3, CYTH4, RELL2, GAN, YIPF6, TLR3, NT5C3B, CUL9, KLK6, B4GALT5, C4BPB, IDUA, GNAI3, ZNF23, IL36B, QSOX2, MRPL14, ADH1C, TSTD1, BCAM, PKLR, MAP2K1, RLN3, STATH, NUDT7, ARL1, AK4, COL15A1, POGLUT3, ITPK1, ACP3, ACBD7, CHD7, GJD2, CTSG, CRELD1, SMCO1, TLK1, PPIF, CREBL2, POP7, LRFN3, PRR27, LMO4, TNFSF13B, ARMC3, PIP4K2A, MMP10, COL9A3, H1-2, CASP8, SLC41A2, ARFGAP1, TBC1D25, MED1, PPP1R8, GM2A, CA10, LRRC74A, DKK4, ERLEC1, CSTPP1, DCPS, C1QL2, NR1D1, VWA2, SYNJ2BP, KERA, TMEM108, RETN, PDHX, KRT72, S100A13, MPZL1, EIF2S1, ERC1, LRRK2, C6orf89, GALNT13, STMN3, TSR3, FCN1, FAM9B, GLRX5, PTPA, CHST15, MTMR7, DYNLT3, UNC93B1, C1orf162, ASAP3, COPS2, PRDX5, ALDH7A1, NMRK2, DESI1, CLXN, FYN, USP25, ADAM11, RIOX2, GAS7, HNRNPLL, RNASE6, LILRB5, ESS2, SATB2, PRKAR1A, ACP5, VIT, RELB, LANCL1, MTMR1, SAT2, LMAN1, NFATC1, MMP3, RHOC, SHMT2, RBBP4, KLRB1, PYGB, DEFB115, BCL2L2, MAGOHB, CBX2, RAB3IL1, KLC1, PGK1, CCDC24, AK5, GSTZ1, NGRN, GMPR, CDKN2B, NRXN2, SCUBE3, FH, DYRK2, SNRPG, RAB38, CHRNA5, TRUB1, METTL3, PDCD1, SAMSN1, RDH16, USF1, LRIT3, FABP4, HMGB3, NTAQ1, MGAT4C, ST8SIA4, BMF, HTATIP2, MAPK6, NRGN, TRIM54, CST4, PPM1G, TBCA, BLVRA, GBP1, GK5, EEIG2, DLG4, CCT8, LCP1, CSNK2B, CD300A, MEIS2, NEUROG3, AGAP3, ADSL, BRD4, ANKRD45, CBARP, THYN1, DPYSL5, RBL1, USP1, GNG12, BMERB1, DEFB104A, PLA2G2A, PHF11, LYSMD3, RILPL1, RNF122, TYK2, FOXO1, RBM17, MRTO4, MED20, COQ7, PIN4, ARHGAP24, WWP2, COL20A1, SNRPD2, C14orf93, NFU1, KLKB1, DHFR, DIAPH1, NUDT15, RBBP6, EQTN, SH3GLB2, PKDCC, ALKAL2, CD6, NMRAL1, ITLN1, SRRT, MED4, BMP3, OXSR1, HOMER1, STMN2, BLVRB, GCKR, COL1A1, APAF1, SERPINI2, MEPE, LCTL, LANCL2, HNRNPAB, STMP1, APOA2, EIF5A, ALKBH3, EMC1, GREM1, UNC119B, PNOC, ST6GALNAC2, CAMK2N2, PC, PLA2G12B, ARHGEF16, SDHAF1, CLN5, CFH, IL12RB1, AHCYL1, NCBP1, PRDM1, FRRS1L, PALM, BIRC2, LRRN1, APLN, MBNL1, ABHD5, YWHAZ, CLEC4D, VPS25, LEMD1, CAST, PIPOX, PFKFB1, PCLAF, RNF128, ARFIP1, TOPBP1, USP14, HERC4, SEL1L2, POLR1C, NKD2, RFNG, TMOD3, APOH, MME, AGA, RBM4, A4GALT, PLEKHA3, TAPBP, PES1, JAM3, HBD, C1QL1, ACRV1, IVD, MYO6, DYRK3, IL10, TLR5, RDH10, LACTB2, TBCEL, PTGDS, CYRIA, EDN1, BTN3A2, LMNB2, GGA3, RAB3C, NUDCD2, PDHB, AGO2, PSME1, GMNN, EPB41L1, AKT1, KDR, UBE2Z, DPEP2, MYOM2, SH3GL3, DNAAF19, AKR1C2, PCDHB10, MAGEA10, TPH1, EOLA1, ARTN, HSD17B14, ARL5A, KPNA1, COA3, ADH1A, RER1, CISD2, TSSK1B, LIMD1, MDH2, CMTR1, PDK2, GPC2, H3C1, MITF, INSL6, TNFSF8, CAPNS1, FBLN5, DCAF12, LRSAM1, CCN2, KEAP1, PPM1M, SPAST, FSTL3, CRAT, SMR3A, PAPPA2, NAP1L4, TXNIP, POLI, RPS6KA3, ARSK, PTGES2, ALDH1A3, DYNLL2, CDYL2, MCF2L, PTPN1, GCLM, ABCC6, RIGI, KCTD3, BLOC1S3, GLIPR1, MRPL2, ADSS2, PCSK1N, EEF2KMT, FTHL17, SDCBP2, PGLYRP2, MIEF1, CAPNS2, OLFML1, CSDC2, CLEC2L, CDKN1A, MEP1A, TNNI2, FOSL2, CLIC5, CHGB, ATP5F1B, DLK1, ALOX15B, MAP1LC3B, UBE2M, ZNF566, ADGRD1, SAP30L, NR5A2, XG, SUB1, NTRK3, MLN, YWHAE, TGFBR2, POGLUT1, NAP1L1, RPIA, ROS1, MYBPC2, FAM209B, PLA1A, SECTM1, S100A9, B3GAT1, RRAS, DUSP18, PIWIL1, G3BP1, TBCB, IL2RA, PLEK, BMPR2, GDI1, SIAH1, SENP7, CRADD, PFDN4, NT5DC1, TMA16, GNG11, BATF3, CCL25, WDR48, ROGDI, AZIN1, ARHGAP26, TCEAL4, RBP4, APCS, FOXJ2, GZMA, CST5, KMT2C, GLRX2, TMED9, ETHE1, BAG3, SPACA3, CD96, ADAMTS5, TPP2, MTRF1L, S100A16, S100A4, HNRNPK, GAA, HECW2, PAPPA, IL25, LRTM1, SEPTIN10, LCNL1, NABP1, AP1G2, TNFRSF11A, NCR3, UNC5C, SMOC1, PDXP, KLHL41, ALDH6A1, SRC, DDI1, RBFOX1, C4orf36, VSNL1, GGCT, NRAS, ADGRE2, TAF12, SEPTIN3, SCGB1D2, C1orf198, BPI, XPNPEP1, HPGDS, DSTN, REPS2, DIPK1C, PDCL3, RLBP1, HECW1, SFRP4, BRK1, MNDA, OLA1, HPD, COA7, MAPRE3, RAD23B, RPL26L1, LYPD8, PLCG2, ARRDC5, KBTBD11, CFAP300, MMACHC, DLL3, PKP2, IL22, CSK, LGALSL, PRX, CLEC10A, VPS53, FAM20B, STOML2, TTL, SIRPA, NDUFA2, NAA20, ADAM12, FTCD, BIRC3, CRK, THRB, MPC1, ARF1, YWHAG, RDX, AKR7A3, PDGFRL, RRM2B, PLS3, MTFR1, IFIT2, NRG2, CREB3L1, PLEKHO2, BET1L, SYCE1L, CDK5RAP3, SNAP29, NIP7, FGF2, ARL5B, UBE2D2, KLK14, LDHA, GAL, HMOX2, STAR, PLTP, IL22RA1, CNOT9, DDHD2, BRAF, MYSM1, MAN1C1, TSNARE1, URM1, RAB3A, PNLIPRP2, IRF4, GALE, PSMD9, COL6A2, BPHL, SOX2, SH3BGRL3, DNAJB9, PLBD2, SH3GL2, RSPO1, TACSTD2, SPATA24, AHSG, DBT, ERBB4, TNFRSF14, NPW, CCN5, NAALADL1, EPHA7, NDUFB6, LRIT2, PPIL1, FGF4, CCT7, ABR, APOL1, CDH12, MAP1LC3A, ME1, PREP, PRPSAP1, CDH6, SIAE, UBE2F, TNFAIP1, SCN4B, NAPB, HS2ST1, PPIC, IP6K2, NME7, CACNB3, UBXN2B, GSTK1, CD300C, AIMP1, NMS, MAGI2, GNE, ZNF526, TPD52L2, TMPRSS11B, FMOD, CD200R1L, TMEM38B, KIFBP, FCHSD1, C1QTNF5, SPN, FBL, LBP, POU6F1, ZRANB1, PSME2, SH3BP5, ITSN1, CELA2A, NR1H4, CSRP2, HSD17B8, CYTH1, SCGN, COMMD7, GSPT2, NAE1, SAMD12, PMEL, TFB2M, KLHL7, COX19, DGCR2, CHMP2A, F10, CYB5D2, DLG3, IFI16, FOLR2, ATG7, SHOX, ARRDC3, FCRL6, PCK1, ASTL, DIDO1, MSX2, SERPINA6, GPT, CCNE1, IL15, ENO2, STX3, CYSRT1, DARS2, C2orf66, RARRES2, PLA2G1B, ALAD, PCNA, PSENEN, ABHD14A, DSG2, APOBEC2, KCTD2, DDR2, CD79B, NAIF1, RAC3, NFIA, BICD1, OTC, DKK1, DDX6, POMGNT2, HS3ST4, CD40LG, DCUN1D5, LY86, CYB561D1, GHRH, CD63, NAGS, GPHN, SMAD4, EML2, NELL2, AAGAB, C15orf40, FAM162A, TXNDC11, MOB4, FOXL2, HBZ, IFNG, PRSS3, BCAN, PNP, NLRP10, DPT, MPPED2, DPYSL4, PVRIG, SYT2, ISOC1, JARID2, ABL1, FUT5, FMO3, MARK3, MEOX1, PRAME, IKBKG, PA2G4, KDSR, CDH2, COQ9, ANXA8, OLIG1, MGAT2, ATP6V1C2, ITPRIPL1, NUDT1, COQ10A, TCP1, MTMR6, OGN, P4HA1, GDA, IFRD1, TMPRSS6, SUMO3, TAX1BP1, TEC, ALDOB, VARS1, SARS2, SELL, PGRMC2, SHD, CTSB, CAMLG, ARHGEF7, BCAR3, CDH20, PAK4, C1orf50, MYL6B, SYAP1, LETMD1, PYCARD, TK2, RAB33A, STX10, TCF4, TRIM40, LRATD2, LYRM1, HMGN3, TGFBR1, CARD18, NLGN3, DOK1, WFDC5, CDC42EP4, PPM1D, CEBPB, PLPP4, DDI2, SIRAL1, NT5C3A, ASB8, CXCL8, CTF1, RNF215, IL5RA, CFAP36, DAP, HCN1, MAPK3, APRT, PURA, TNKS, TCEAL3, UCHL5, EMC4, DYNLRB1, LRRTM1, ITPA, KIAA0319L, AP2A2, LY6G6C, LONP1, IGSF9B, PTPRU, SOX10, TRH, MAP4K1, UBE2S, NECAP2, VAMP2, HK1, F11, AKR1C3, EVPL, GIMAP4, MAGED1, PLA2R1, ACADS, WBP1L, NAA50, MYL12A, ATXN3, CD79A, CCDC50, SNU13, RAB17, RBP1, HIKESHI, ATOH1, ZWILCH, DPCD, ADAMTS15, CILP, GALK2, PPCDC, NDUFAF3, SAP18, LDOC1, TNFRSF10A, MARVELD2, HGF, CEACAM3, ADSS1, POU2F1, CCDC89, IMPA1, TCL1A, WNT10B, ABHD4, UBAC1, CGA, BCL2L10, CLUL1, ARMC5, TMOD1, EIF4H, BTG1, CRACR2A, NXT1, RPS19, ITGAV, AKT2, RAB5B, JPT2, SPINT1, EFNB1, GCG, JOSD1, CBR4, TEPSIN, MAPK8, EPHB1, CASP2, CBX3, IFNW1, KRT19, CIRBP, COMTD1, PDZD11, GPC4, ZNRF3, KAZALD1, DEFB108B, POFUT3, PDE4C, SUMO2, TCP11, SARS1, TSPEAR, CHFR, MCL1, ST6GALNAC1, USP15, PAGE4, ANKS3, KLB, ZNF382, RCAN3, TNFSF15, EID3, TYMS, DOC2B, ALDH3A1, CRYZL1, COX7A2L, INA, CARS1, OIT3, CMC4, AADAT, HSCB, ENGASE, KCNN1, APOC3, INHBB, UGT1A1, PPP3R1, LGALS7, TEAD3, SPANXA1, OTULIN, SYT6, POMGNT1, UAP1, ICAM4, BPTF, OPHN1, VPS4A, PHPT1, C1QTNF9, MATK, TBC1D22B, PSTPIP1, ANXA2, PTER, CFL1, MDGA1, IRF6, DAPK2, C16orf54, MAT1A, SPINK6, ENG, FDCSP, TLNRD1, PTTG1, CARTPT, TBXAS1, S100A14, METAP2, AIDA, GALNT14, CST7, SHISA2, SERPINE1, APOL2, QDPR

Column: media-1.xlsx-Supplementary_Table_2-Unnamed_1
Genes (6): CCL25, LRRN1, S100A13, TBCA, CHCHD7, SPC25

Column: media-1.xlsx-Supplementary_Table_3-Unnamed_1
Genes (50): DYNLT3, DCUN1D5, NAALADL1, CLEC4D, ARL2, EFS, UCHL5, RND1, ALAD, MTMR7, TBCEL, NUDT7, SNRPF, ZNF483, RNF128, SELENOS, ARL1, HYKK, MOB4, MYBPC1, KRT19, CRYZL1, MAGED1, ZRANB1, CABP7, WNT10B, CHFR, CCDC24, CYB561D1, ATE1, CTF1, TSSK1B, HAX1, MAP1LC3B2, TP53I11, VPS29, PLEKHO2, PICK1, FOXO1, MVK, RDH16, AGR2, DDI2, KCTD2, IRF6, PTPMT1, RNF215, COMTD1, NECAB3, NFIA
